Gene lists read by software from the paper's tables and supplementary files (Rummagene). Names were converted to human gene symbols, whatever the organism studied; row order is not kept.

Genes (83): ABTB1, ACAD8, ACSF3, ACTL6A, ADAMTS13, AFG2A, BBS4, BRAP, BRPF1, BUB3, BYSL, CABIN1, CHAF1A, CLPTM1, COG7, DCTN4, DDX21, DDX46, DDX59, DHX30, DOP1B, DYNC1LI2, EP400, FGGY, FLT4, GALE, GET3, GOLGA1, GPR143, HMGXB3, IFT54, IFT80, IGF2BP3, KPNA1, LMBR1, LONP2, LYAR, LYPLA1, METTL9, MOV10L1, MRPS27, MTR, NBEAL2, NCKAP1L, NUDCD2, PAK1, PAN3, PDE12, PES1, PGGT1B, PHF19, PIH1D1, PIK3CD, PLA2G15, PLXNA3, PPP1R12A, RAB3GAP1, RFC4, RNF13, SEZ6L, SGSH, SOAT2, SOX5, SP4, SPO11, ST6GAL1, STAM, TADA1, TENM1, TMEM25, TOP3B, TP73, TRIM36, TRPM7, TRPV4, TSC2, TTYH1, UACA, USP24, USP33, VIRMA, ZFYVE21, ZNF335
Column: 12915_2015_223_MOESM10_ESM.xlsx-sa_branch_gene_list-ENSEMBL_GENE_ID

Genes (50): ABTB1, ACSF3, AFG2A, BBS4, BRAP, BRPF1, CABIN1, CHAF1A, CLPTM1, COG7, DCTN4, DDX21, DHX30, DYNC1LI2, IFT54, IFT80, KPNA1, LMBR1, LONP2, LYAR, METTL9, MRPS27, NBEAL2, NCKAP1L, NUDCD2, PAN3, PDE12, PES1, PIH1D1, PIK3CD, PLA2G15, PPP1R12A, RNF13, SEZ6L, SGSH, SOX5, SP4, ST6GAL1, TADA1, TENM1, TMEM25, TOP3B, TP73, TRIM36, TRPM7, TRPV4, TSC2, VIRMA, ZFYVE21, ZNF335
Column: 12915_2015_223_MOESM10_ESM.xlsx-sa_branch_gene_list-Gene_symbol

Genes (132): AAAS, ABCD4, ACP7, APBB1, ARFGAP1, ATG5, ATP6V1H, BRPF1, CACNB1, CAD, CAT, CD36, CDH16, CDK2, CENPM, CHD1, CHST10, CLCN3, CNOT9, COL4A6, CYP24A1, DDOST, DDX24, DDX51, DDX59, DEAF1, DGKI, DHX30, DHX38, DNAH12, DNAJC8, DYNC1LI2, EEPD1, ELP3, ELP4, EPHX2, ERAP2, FANCI, FERMT2, FGFR3, FNDC3A, FRMD3, GALNT13, GATB, GDAP2, GFM1, GINS2, GIPC3, GPSM1, HACE1, HPS1, HSPA9, IFT80, IKBKB, INTS10, KLHDC3, KLHDC8A, LANCL1, LCMT1, LENG8, LMBR1, LPCAT4, LRPPRC, MACF1, MAGT1, MAP3K2, MCCC1, MDGA1, MGAT4A, MOV10L1, MRPL24, MRPS27, MYB, MYBPC1, NAT10, NBEAL2, NCKAP1L, NEK8, NPC1, NPHP3, NT5DC1, NUP155, PAX5, PCSK2, PHAX, PHF19, PHF2, PIGV, PIWIL2, PLEKHH2, POGLUT2, POLE2, POLG, PYCR3, QPCT, RAB3GAP1, RAB3IL1, RALGAPA1, RELCH, RNF10, SCG3, SEMA3C, SLC25A34, SLC35B2, SMS, SNRNP40, SNX25, SREBF1, SSU72, STRN3, TAMM41, TASP1, THOC2, TMTC1, TOMM70, TP73, TRIM36, TRIM45, TRPM7, TSC2, TTC17, UBR2, UBR4, USP20, USP24, USP32, WASHC5, WDFY1, WDTC1, WWP2, XYLB, ZNF827
Column: 12915_2015_223_MOESM10_ESM.xlsx-sr_branch_gene_list-ENSEMBL_GENE_ID

Genes (81): AAAS, ABCD4, APBB1, ARFGAP1, ATP6V1H, BRPF1, CACNB1, CD36, CDH16, CHD1, CHST10, CNOT9, DDOST, DDX24, DEAF1, DGKI, DHX30, DNAH12, DNAJC8, DYNC1LI2, EEPD1, ELP3, ERAP2, FNDC3A, GATB, GDAP2, GFM1, GINS2, GIPC3, HACE1, HSPA9, IFT80, IKBKB, INTS10, KLHDC3, LCMT1, LENG8, LMBR1, MACF1, MAGT1, MAP3K2, MCCC1, MDGA1, MGAT4A, MRPS27, MYBPC1, NBEAL2, NCKAP1L, NEK8, NUP155, PAX5, PIGV, PLEKHH2, POLE2, POLG, PYCR3, QPCT, RAB3IL1, RNF10, SCG3, SEMA3C, SLC35B2, SNRNP40, SNX25, STRN3, TAMM41, TASP1, TMTC1, TOMM70, TP73, TRIM36, TRIM45, TRPM7, TSC2, UBR2, UBR4, USP20, WASHC5, WDTC1, WWP2, ZNF827
Column: 12915_2015_223_MOESM10_ESM.xlsx-sr_branch_gene_list-Gene_symbol

Genes (207): AAAS, ABCA3, ACP7, ADAMTS18, ADAMTS6, ADD1, AFG2A, AGBL5, ALDH7A1, ALG12, ANKZF1, AP1B1, APBB1, APTX, ARFGAP1, ARHGEF6, ASS1, ATF2, ATG5, ATG7, ATP5PB, AVL9, B3GAT3, BBX, BCKDK, BLTP2, BLTP3A, BLTP3B, BUB3, C2CD5, CABIN1, CABLES1, CACHD1, CAD, CAPN10, CBFA2T2, CCAR1, CDC42BPB, CENPM, CLASP2, CLCN3, CMPK1, COL6A1, COQ8B, CRPPA, CTDP1, CTNNBL1, CWC27, DARS2, DBH, DDX59, DGKI, DHX40, DHX57, DIS3L2, DNAJC27, DNAJC8, DOCK8, EEPD1, ELP4, EP400, ERAP2, ERBIN, ESRRA, FGGY, FLVCR1, FNBP4, FSD1, GALNS, GALNT13, GAS6, GCLC, GMPS, GOLGA3, GOLGA4, GPATCH3, HACE1, HMGXB3, HPS1, HSPA9, HSPB8, IFT54, IFT80, IGLON5, INTS10, IPPK, ITGAV, ITGB4, ITPR2, KAT6A, KCTD3, KDM3B, KIAA0753, KLF4, KPNA4, LEO1, LMBR1, LONP2, LRPPRC, LRRC7, LYAR, LYPLA1, MACF1, MAN2B2, MCCC1, MCRS1, MED14, MED24, MFRP, MLC1, MLXIP, MON2, MOV10L1, MRPL13, MRPS35, MRTO4, MSTO1, MTR, MYO1B, NCKAP1L, NDUFA6, NICN1, NOP9, NPC1, NPHP3, NR2C1, NT5DC2, NUDT21, NUDT22, NUP153, NUP155, OGFOD1, OTOP1, PAK1, PARP1, PARPBP, PCK1, PCSK2, PGM5, PLEKHH2, PLOD1, POGLUT3, POLG, PPFIA4, PPP1R12A, PRKAR1B, PROS1, PSMC2, PSMC5, PTCH1, RAB30, RAB3GAP1, REEP2, RFC4, RIF1, RPL9, RYK, SCG3, SCUBE3, SEC31A, SF3A3, SIGIRR, SLC10A7, SLC35B4, SLC3A1, SLC9A7, SMC2, SNRPA, SNX3, SOAT2, SPECC1, SREBF1, ST18, STRADB, SYDE1, TDRD3, THOC2, TIAL1, TIMELESS, TM9SF3, TMCO4, TMEM214, TMLHE, TOP3B, TP73, TRIM23, TRPM7, TRPV4, TSC2, TSLIG1, TTC7B, TTK, TTLL7, TUBGCP3, UBR2, UBR4, UPF2, USP33, VAV2, VPS35L, VPS50, VWA5B1, WDFY1, WDR1, WDR31, XYLB, ZFYVE21
Column: 12915_2015_223_MOESM10_ESM.xlsx-sg_branch_gene_list-ENSEMBL_GENE_ID

Genes (118): AAAS, ABCA3, ADAMTS18, ADAMTS6, AFG2A, ALDH7A1, AP1B1, APBB1, APTX, ARFGAP1, ARHGEF6, ASS1, ATP5PB, AVL9, BCKDK, BLTP2, BLTP3A, BLTP3B, C2CD5, CABIN1, CABLES1, CACHD1, CBFA2T2, CDC42BPB, CLASP2, CMPK1, COL6A1, COQ8B, CTNNBL1, CYFIP1, DBH, DGKI, DIS3L2, DNAJC27, DNAJC8, DOCK8, EEPD1, ERAP2, FNBP4, FSD1, GALNS, GCLC, GMPS, GOLGA3, GPATCH3, HACE1, HSPA9, HSPB8, IFT54, IFT80, INTS10, IPPK, ITGB4, ITPR2, KAT6A, KCTD3, KDM3B, KIAA0753, KPNA4, LEO1, LMBR1, LONP2, LYAR, MACF1, MAN2B2, MCCC1, MCRS1, MED24, MFRP, MLXIP, MON2, MRPS35, MYO1B, NCKAP1L, NT5DC2, NUDT21, NUP153, NUP155, OGFOD1, OTOP1, PARPBP, PCK1, PGM5, PLEKHH2, PLOD1, POLG, PPP1R12A, PRKAR1B, PSMC2, PSMC5, RAB30, RYK, SCG3, SCUBE3, SEC31A, SIGIRR, SLC35B4, SMC2, ST18, STRADB, SYDE1, TDRD3, TIMELESS, TM9SF3, TMCO4, TMLHE, TOP3B, TP73, TRPM7, TRPV4, TSC2, TUBGCP3, UBR2, UBR4, VAV2, VPS50, WDR31, ZFYVE21
Column: 12915_2015_223_MOESM10_ESM.xlsx-sg_branch_gene_list-Gene_symbol

Paper: PMC4698820
